Paper: PMC11082176
Source: Rummagene, which extracts columns of genes from supplementary tables. Genes are given as human symbols even where the study used another organism, and not in the table's order.

Column: 41598_2024_Article_61426.nxml-Table_2-Gene_symbol
Genes (17): ANXA2, CD44, COL6A3, DCN, ENO2, GAPDH, HSP90B1, LOX, LRP1, MMP7, NCAM1, P4HB, SERPINE1, SERPINH1, SPP1, TGFBI, TIMP1

Column: 41598_2024_61426_MOESM2_ESM.pdf-0-Gene_Symbol
Genes (53): ADAM12, AMZ1, APCDD1L, B3GALT5, C1S, CDCP1, CDHR1, CFAP47, CLMP, CYP1B1, CYP24A1, DCN, FGA, GABRB2, GFPT2, GPNMB, HABP2, HS3ST3A1, IGDCC4, IGF2BP3, IGFN1, IL20RB, LAMB3, LBP, LOXL2, MAP7D2, MMP7, MOCOS, NCAM1, NEFL, PDE1A, PDPN, PPP1R1A, PTHLH, QSOX1, RELN, ROS1, RYR2, SCNN1G, SDK1, SEMA3C, SERPINA3, SLC7A5, SORCS2, SPOCK1, SPON2, STEAP3, SYT13, SYT16, TF, TGFBI, TRIB3, ZFHX4

Column: 41598_2024_61426_MOESM2_ESM.pdf-1-MCC
Genes (20): ANXA2, CD44, COL6A3, DCN, ENO2, GAPDH, HSP90B1, ITGA3, LOX, LOXL2, LRP1, MMP7, NCAM1, P4HB, PLOD2, SERPINE1, SERPINH1, SPP1, TGFBI, TIMP1

Column: 41598_2024_61426_MOESM2_ESM.pdf-1-MNC
Genes (20): ANXA2, CD44, COL6A3, DCN, ENO2, GAPDH, HSP90B1, ITGA3, LAMB3, LOX, LRP1, MMP7, NCAM1, P4HB, PLOD2, SERPINE1, SERPINH1, SPP1, TGFBI, TIMP1

Column: 41598_2024_61426_MOESM2_ESM.pdf-1-Degree; 41598_2024_61426_MOESM2_ESM.pdf-1-Closeness
Genes (20): ANXA2, C3, CD44, COL6A3, DCN, ENO2, GAPDH, HSP90B1, ITGA3, LOX, LRP1, MMP7, NCAM1, NEFL, P4HB, SERPINE1, SERPINH1, SPP1, TGFBI, TIMP1

Column: 41598_2024_61426_MOESM2_ESM.pdf-1-Radiality
Genes (20): ANXA2, C3, CD44, COL6A3, DCN, ENO2, GAPDH, HSP90B1, LOX, LRP1, MMP7, NCAM1, NEFL, P4HB, SEC61A1, SERPINE1, SERPINH1, SPP1, TGFBI, TIMP1

Column: 41598_2024_61426_MOESM2_ESM.pdf-1-Stress; 41598_2024_61426_MOESM2_ESM.pdf-1-EPC
Genes (20): ANXA2, CD44, COL6A3, DCN, ENO2, GAPDH, GPNMB, HSP90B1, ITGA3, LOX, LRP1, MMP7, NCAM1, P4HB, PLOD2, SERPINE1, SERPINH1, SPP1, TGFBI, TIMP1

Column: 41598_2024_61426_MOESM2_ESM.pdf-3-TF_symbol
Genes (10): CEBPA, CTNNB1, HDAC1, HIF1A, NFKB1, RELA, RUNX1, SP1, STAT3, TWIST1
